Source: Rummagene, which extracts columns of genes from supplementary tables. Genes are given as human symbols even where the study used another organism, and not in the table's order.

Genes (5): S100A9, CXCL1, S100A7, S100A8, EEF2
Column: biomedicines-12-00732.nxml-Table_2-GENE

Paper: PMC11048670
